Paper: PMC13538975
Gene lists read by software from the paper's tables and supplementary files (Rummagene). Names were converted to human gene symbols, whatever the organism studied; row order is not kept.

Column: NBM-39-e70386-s001.docx-2-SYMBOL
Genes (68): ACSBG1 ADCK1 AMN1 ARHGDIG ARMCX2 ASB17 C16orf54 C1orf216 CALN1 CDKN1B CEP83 CES3 CHML CIMIP2A CLK1 COL4A5 COLEC11 CSNK1G3 CYP2R1 DHX15 EPB41L5 GAL3ST3 GATM GP6 GPATCH8 H1-1 HERC3 HPCAL1 KIF12 KLHL7 KRTAP13-4 L3MBTL1 MAGEA12 MBLAC2 MECP2 MRFAP1L1 MRPS16 NSRP1 NUP42 PADI3 PCBD2 PDIK1L PEDS1 PIGH PPARD RNF152 RSBN1 SCRN1 SELENOH SHPRH SNX12 SOX21 SYCE1 THUMPD2 TMEM26 TMX3 TRAPPC13 TRAPPC8 TSLP UBQLN2 USP47 ZIM3 ZMAT1 ZMYM4 ZNF28 ZNF644 ZNF75D ZNF776

Column: NBM-39-e70386-s001.docx-4-SYMBOL
Genes (34): BAG1 CFAP184 CHST9 COQ3 COXFA4L3 ELL2 ERLIN2 FGF9 GLI3 HAS3 INTS9 ITPR1 MAPK4 MORF4L2 MTCL1 MTRR MYL7 PAK6 PCGF5 PIEZO2 PLPP5 RAP1GDS1 RELL1 SARAF SDR39U1 SPACA6 TCEAL1 TCEAL3 TCEAL4 TFAP2A TIMCC TRIM45 UBXN8 UCN2

Column: NBM-39-e70386-s001.docx-6-SYMBOL
Genes (54): ABCC5 ADAMTS3 AMFR ANKS1B ARL8B BECN1 BHLHE40 BLTP3B CALML5 CAND2 CBR3 CDS2 CLDN22 COG3 DHX33 EEF1A2 FAIM2 FARSB FAXDC2 GPR55 GREB1 GRHL3 IL17RE JAKMIP1 KCTD3 KRT81 KRT86 LAMP1 LGALS9B LHX2 MAPKBP1 MSTO1 MTA3 MYOF NEBL NTRK1 NXPH1 ORC6 PEG3 PNMA3 PPM1H RGPD4 S100A2 SLC13A2 SLC39A6 SRL STC1 STK32C TCAF1 TINCR TMBIM6 TMED4 TMED7 ZMIZ1

Column: NBM-39-e70386-s001.docx-8-SYMBOL
Genes (89): ADAMTS1 AKAP1 ANTXR2 AP1M2 ARNT2 ASB17 ATP6V0B B4GALT5 BCAS4 C11orf71 C1RL CBL CCSER2 CERKL CH25H COX11 CPNE8 CSRP2 CXCL12 CYP1B1 DCBLD2 DCP1A DHX57 DOCK11 ELOVL7 EVPL EZR FAM89A GOLGA4 HMGCS1 IFI16 IGFBP6 ITGB1BP1 JADE1 JAK2 KIAA1549L LHFPL6 LNPEP LRTOMT MAF MAFB MITD1 MLXIPL MPRIP NAA10 NENF NFIB NR2F6 NR4A3 NUDT18 PAFAH1B3 PDE2A PDK4 PLEKHG1 PLXNB2 PNMA2 PPWD1 PRKD1 PRRG2 PSMC3 PTBP2 PUM3 RABGEF1 RNF145 SHMT1 SLITRK4 SP2 ST6GALNAC2 SYNC TACC1 THSD7B TMEM222 TMEM245 TMT1A TPRN TRAM2 UBE2M UPF2 UQCRC2 VCX2 VEGFC VPS13D WDR91 XYLT1 ZC3H12B ZNF319 ZNF423 ZNF436 ZNF622

Column: NBM-39-e70386-s001.docx-10-SYMBOL
Genes (21): ABCB8 AGAP4 CHKA CITED1 CMYA5 DPY19L2 FAM3B IL17RB KCNMB3 KCTD14 KIAA0319 MESP1 MYO7A NEURL3 NOS1AP PAH PAQR8 S100A10 SLC30A8 SYVN1 ZNHIT2

Column: NBM-39-e70386-s001.docx-12-SYMBOL
Genes (93): ABCB9 ACOT11 ADGRB2 ADORA3 AIFM3 ALKBH4 ASL BACH1 BRICD5 C19orf73 C1orf53 C3orf18 CCDC106 CCL19 CLPTM1 COX16 CSTF2 CX3CL1 CYP27C1 DCPH1 DGKE DNASE1L2 DRC7 EEF1D EYA1 FAM174C GABRD GAGE4 GPRASP3 HEXIM2 HNRNPK HYAL3 HYAL4 ISCA2 KICS2 KLHL18 LGALS9B MAGEH1 MAMDC4 MED15 MIER2 MINDY4 MPP2 MST1R MTAP MUL1 NAPA NDUFB4 NECAB3 NGEF NUP188 OTUB2 PARG PCNX2 PFKFB4 PIGT PLA2G15 PLPPR2 PMEL PNO1 PPP1R42 PRLR PRORP RABEPK RAMP1 RHBDD3 RMND1 RPL13A RSPH10B2 RUSF1 S1PR3 SFMBT1 SLC22A17 SLC38A12 SLC67A1 SLC9A5 SMIM7 SNAP47 SPESP1 SRP72 SUSD1 TEX14 TNP1 TPGS1 TSR2 TUBGCP5 TUSC2 UBIAD1 YJU2 ZFP42 ZNF256 ZNF324B ZNF609
